Paper: PMC5356460
Source: Rummagene, which extracts columns of genes from supplementary tables. Genes are given as human symbols even where the study used another organism, and not in the table's order.

Column: srep43607-s6.csv--Colony
Caption: Supplementary Dataset 5
Genes (6): C4A, C5, C6, C7, C9, SUPT20H
